Source: Rummagene, which extracts columns of genes from supplementary tables. Genes are given as human symbols even where the study used another organism, and not in the table's order.

Genes (20): APC, ATM, BRCA1, BRCA2, CASP8, CD44, CDH13, CDKN1B, CDKN2A, CHFR, DAPK1, ESR1, FHIT, GSTP1, HIC1, PTEN, RARB, TIMP3, TP73, VHL
Column: 1756-9966-32-94.nxml--Unnamed_0
Caption: in the overall series varied widely (1% to 50%) for the different genes (Table **3**)  Methylation frequencies of different genes in the overall series and in non recurrent or recurrent tumorsGeneCD44CASP8MLH1 (locus 2)PTENVHLBRCA1CHFRATMBRCA2CDKN1BRARBHIC1FHITMLH1 (locus 1)ESR1TIMP3TP73CDKN2AGSTP1DAPKIGSF4 (CADM1)RASSF1 (locus 1)APCRASSF1(locus2)CDH13

Paper: PMC4176288
